Paper: PMC7138053
Gene lists read by software from the paper's tables and supplementary files (Rummagene). Names were converted to human gene symbols, whatever the organism studied; row order is not kept.

Column: fimmu-11-00483.nxml--Chemokine
Caption: An overview of the processes that are affected by chemokine-GAG interactions is displayed in **Table 1**  Overview of the processes that are affected by chemokine-GAG interactionsCXCL1CXCL2CXCL4CXCL5CXCL6CXCL7CXCL8CXCL9CXCL10CXCL11CXCL12CCL2CCL3CCL4CCL5CCL7CCL8CCL13
Genes (18): CXCL6, CXCL10, CXCL5, CXCL2, CXCL11, CXCL9, CXCL8, PPBP, CCL4, CXCL12, CCL7, CCL8, CCL2, PF4, CCL13, CCL5, CCL3, CXCL1
